Paper: PMC3418874
Source: Rummagene, which extracts columns of genes from supplementary tables. Genes are given as human symbols even where the study used another organism, and not in the table's order.

Column: v1.xml-Table_1-Gene
Genes (6): EPCAM, NTS, KRT19, DSG3, MAGEA3, MMP7
